Source: Rummagene, which extracts columns of genes from supplementary tables. Genes are given as human symbols even where the study used another organism, and not in the table's order.

Genes (1978): SSX1, C4orf46, FBLIM1, MAMSTR, GOLGA6C, F11, PXDC1, H4C13, SNTG1, HRCT1, ADAMTS4, MT1A, ZNF563, C21orf58, IL5RA, KRT86, TESC, C5orf34, PABPC4L, CLEC5A, SLITRK3, SQLE, COL1A1, CCL4, MAN1C1, NT5DC4, SEPTIN3, LOC112268317, SARDH, RNF43, SERPINA4, LRRC55, PRAMEF10, BICC1, PBK, GNAO1, KIF19, ORM1, FOXQ1, MAD2L1, SLC44A3, H3C10, GLYATL1, POTEF, NRSN1, DCLRE1C, C11orf96, FRAS1, STRIP2, DGKI, HHIPL2, SULT1C3, NLRP11, SLC38A2, POU2AF3, ZIM2, SIGIRR, FAM221B, GINS3, CXCR2, PRF1, EPHB2, CD300A, BSPRY, H3C14, EDA2R, CCNE1, MAP10, GAS2L3, SDC4, TEX22, TM4SF19, PEMT, COL28A1, CHML, ACADSB, FAM163B, WHRN, RIBC2, NCAPD2, RNASEH2A, ANKRD1, APOBEC3B, RPL39L, MSTO1, ANGPTL6, PTPDC1, ACSBG2, CYP2C9, SALL2, COL4A2, CCL3, CENPL, GLUL, FAM81A, MCOLN3, TRIP13, MAGEA6, E2F1, GCH1, NRG1, SLC4A3, RAB11FIP4, NTN4, THBS1, MYCN, GABRA2, ITGA9, ANKS6, GINS1, LILRA2, SCIMP, TMEM200A, H2BC6, KIF3A, PRSS37, ZWINT, BOLL, DMBT1, MT1M, CPNE7, CD244, IFITM2, PMFBP1, CXCL11, NRXN1, GSTCD, TMEM150B, VSX1, NETO2, DEPDC1, KIF14, DACH2, C3orf85, JPH1, PRAMEF15, TRIM67, ZNF385D, GNLY, NALF1, SPDL1, FAM167B, MT1G, SULT1C2, FCGR3A, TBXA2R, IL1RAPL2, INCENP, SAMD13, SCGN, STPG1, ASF1B, GPR162, CBX2, RBP7, H4C15, BUB1B, TUBB3, SMIM24, TBX19, H2AC8, PBOV1, CPED1, GPX2, MMP1, PAQR5, MKRN3, HKDC1, BCHE, TBX3, CKMT2, HSD17B13, CD209, ZGRF1, GAMT, CYP3A7, UGT2B11, IQCH, TRAF5, DARS2, CAMK2N2, SPAG5, MAP1LC3A, TGFBR3L, HBA2, DDIAS, TKFC, ONECUT2, H3C12, ZWILCH, C2CD4A, SUV39H2, MCM8, MMS22L, THEMIS2, VSIG10, ID1, TTC36, RCAN1, GSTM5, KRT20, TESMIN, NAAA, TINAG, TRAM1L1, POF1B, KIF11, SLC39A5, AKR1C2, GHR, CASTOR2, SPP1, H2BC8, ITIH4, GLYAT, ESR1, GJA5, GCKR, ADRA2B, PLAG1, ZGPAT, SFRP1, ACAN, GPHRB, PAK3, SV2C, TAL1, SLC7A11, ATG2A, GJA9, EFNB3, RETREG1, TRABD2A, HP, TPPP2, PLPPR1, CACNB4, MAP1A, DBF4, TENM3, S100B, S100A10, CETP, STXBP6, ESCO2, PADI4, HS3ST3B1, FOXM1, FCER1G, GABRD, EGFLAM, LOC102724560, PRSS3, H4C14, REG3A, SLC6A9, TMEFF1, GTF2IRD1, MRC1, SOX12, CDH24, ANKS1B, ADAMTS18, OSBPL3, KBTBD11, AURKA, SMC2, C3orf22, RASGRP2, SLC51B, GPR35, ITGAD, FZD8, LAMP3, MYO18B, DUOX1, FBXL18, PLEKHS1, H2AC21, PALM3, PDZD4, SATB2, GPX7, GPD1, TTC39A, CLEC4M, ADCY1, SLC6A11, ICAM3, ATAD5, CEP152, RBM24, TPD52, SEMA4F, KCND3, TIAM2, SOCS2, PEG3, MSH4, CD34, FSD1L, SIGLEC16, SPRY2, STMND1, ADAM21, DYNC1I1, UGT8, STAB2, LILRA5, EIF5A2, NKAIN3, ELFN2, DNMT3L, ARHGAP11A, FANCI, C9, DLEC1, MYBL2, FCN2, MUC13, EVPL, CDA, MEX3A, NAV3, FAM133A, GARIN6, NOX4, SORT1, CDIN1, H3C3, ALLC, CFAP47, OR51E1, KIF23, NCAM2, SAA4, CPEB3, LTK, PCSK5, PROC, RBL1, CDCA2, AOX1, PHYHIPL, PXMP2, EFNA3, MDK, EBI3, KAZN, TRIM45, CCL3L3, SPP2, TSLP, LST1, LRRC69, SPATC1, PLXNA4, MTCL2, SLC5A1, ABCA12, H2AC16, AGXT2, PGLYRP2, LIPC, CHST10, MROH9, ZNF711, TAT, PCDHB3, ALDH2, CCDC163, GLDN, ZNF519, IBSP, CENPF, IL2RA, SLC37A4, DEPDC1B, CCL24, HCAR2, SIGLEC14, PKIA, STAB1, SLCO6A1, OCA2, PLXDC1, NCKAP5, C1orf105, AKR1D1, NMUR1, CFP, SLC52A3, SCAND3, NAMPT, COL24A1, KPNA7, GUCY2D, DCST1, DEPDC7, APOA1, C8B, FAM169A, TCF19, EGR2, P3H2, PTX3, MYH16, SLC24A4, TUBB4A, ADAMTS13, PCDHB10, P4HA2, CLEC4D, ZFP69B, F8, PRELID2, PLVAP, ISX, CEP55, CCNE2, ANG, ACY3, FAM222A, CSMD1, PHGDH, MMP9, ZIC5, BFSP1, STMN1, ASIC5, STC2, CXCL3, AFP, IL13RA2, BMP10, E2F2, CCR1, CAPN13, ZNF648, RAB3C, AGBL3, COL5A3, KLRF1, SPTA1, TNFSF15, HJURP, NDST3, SLC17A4, ID2, COL15A1, NNMT, NAT2, CENPW, STEAP2, ZFP36, UCHL1, PLAU, ADGRG2, LRP12, IL1A, SLC10A1, MYCBPAP, IHH, DAGLA, GASK1A, EXO1, DISP2, SERPINI1, LRRC1, RHOB, PON3, GAL3ST1, SHCBP1, USH1C, FBXO39, ANKRD13B, COMT, MRAP2, SLC2A5, NLRP12, EPPK1, CCL2, JUND, HROB, STC1, DNM3, CDC25C, ALB, SIGLEC11, MEFV, SERPINA11, H2BC1, SLC27A5, CDKN2B, GCNT4, NTM, PKN3, BCL11A, PMCH, RASAL1, RAP2A, PIR, NCR1, TTK, DEFB132, DYNLT5, LCTL, SLCO5A1, DTL, COCH, BLNK, LYVE1, COL22A1, DKK4, RIPOR3, LRRC45, ADAMTS16, SAPCD2, SMOC1, FSIP2, SCN11A, LHX4, LGALS4, STEAP4, PIM3, GAREM1, ZNF605, HORMAD1, GDAP1L1, AACS, CAMK2B, EGR1, GADD45B, TERT, HSD3B1, FXN, NRG2, JAG2, SPATC1L, NTF3, PRAM1, REXO5, SIPA1L3, TYROBP, CD109, STXBP4, RFC4, CEACAM4, SCIN, TSPAN7, GABRQ, MMP13, LCAT, HEY1, PLEKHG4, HK3, RDM1, CYP2E1, PAMR1, COL4A3, PLXNC1, GADD45G, ACTN2, CPN1, PEX11G, SLC11A1, MSH2, UBE2S, ATAD3C, SPC25, DCAF8L2, PRR11, FAM3B, RNFT2, RACGAP1, LDLRAD1, RANBP3L, PDE1C, BCAT1, CHRM3, DIRAS2, PTPRB, DOCK3, CYP39A1, PHYHD1, GRHPR, RSPO3, GOLM1, AQP7, GNAZ, PBLD, CYP1A1, S100P, GPR137C, CDH16, HTR4, OR52N2, DPF3, AXDND1, FFAR2, TRIM71, SYT10, CHRNA4, COLEC11, C18orf54, GBA1, NRN1, FAM78B, PRKAR2B, CXCL10, RGS13, CIT, COXFA4L2, ARK2C, SEMA3B, PCOLCE, MOB3B, KCNJ11, ANKRD31, BRINP1, NCAPG2, CFAP276, ASGR1, HOXD8, H4C4, FAM161A, COL7A1, SPSB4, HPGD, CENPQ, PSPH, FLVCR1, GSDME, PTPRS, DIPK2B, LRP8, BCAN, ADRA1A, MAGEC2, ADH1A, CFHR4, WNT11, CD200, RASL12, ST14, ADAM22, IQANK1, GYS2, PCNX2, TLX1, KLHL31, HDAC11, TRIM16, GALNT16, ACADS, H2BC21, ASPM, CISH, CLDN4, EBF2, DYDC2, SPC24, HOXA13, ILDR2, CLEC4E, HRC, STOX1, ALDH8A1, TTR, ZBTB41, NUDT10, SERTAD1, TUBG2, DCSTAMP, CCNB1, FOLR2, RRM2, ERCC6L, MT2A, BCL2L10, PODXL, CENPK, SNAP25, PTK7, S100A12, DRC10, CSMD2, PITPNM3, TMEM106C, RAD51AP1, CLEC1B, OLFML3, UBE2T, MYO5C, H2AC13, OLFML2B, PCDHB13, RBP2, H2AC7, CD274, TRIM6, P2RX3, PRDM7, IL10, AKR7L, PGM1, PLG, SLC6A13, BMP4, HDC, C8A, BCO2, SRD5A2, FANCG, CHAF1B, SP5, CXCL2, EHD3, ITLN1, RAET1E, DUSP9, PPP1R9A, TEK, DNMT3B, GPRC5A, GPR146, TNN, NQO1, ODAM, SERPINF2, POSTN, RUMY3, EFNA4, LRRN3, PHOSPHO2-KLHL23, VNN1, NKD1, TAF6, ZNF83, SHC4, CD14, ALPL, WDHD1, CELSR1, ARHGEF26, H2BC3, ADM, MMP12, CDCA3, CDHR2, TMEM178B, CDCA8, UGT2B7, CBFA2T3, OLR1, UTS2, RUMY1, IZUMO4, TROAP, MAGEA3, PTGFR, MUC6, SLC2A1, ARHGAP39, NFAM1, FOSL1, SPINK14, CNPY3-GNMT, ASPA, TOP6BL, CD24, SMIM31, KIF20B, CA12, DCAF4L2, PRND, AKR7A3, CABYR, CDC25A, TRIM17, SMC4, GCDH, ERICH5, BARD1, H2AC1, GPR158, ROBO1, PLK1, CDKN2A, C5AR1, AMBP, IFITM10, H2AC15, CYP1B1, SHISA4, TTF2, S100A8, CTSL, C5orf46, APOF, CYFIP2, OSM, SKA1, SLC44A5, FXYD1, HHIP, LDLR, UCK2, CAVIN4, CHRM2, ALDH3A1, ZNF138, PARPBP, SLC35G1, PTP4A3, TRIB1, JAG1, CDCA5, TNF, MEOX1, SGO1, SUCO, FCGR2B, CLEC4G, TREM2, H3C11, ARID3A, DIRAS3, DNAJC12, IGSF10, IL1RAPL1, HAVCR1, H2AC11, CR1, ACBD7, OIT3, NIPAL1, B3GAT1, MPP3, CENPU, MT-ATP6, HBA1, MYO7B, LCN2, PKMYT1, PTPN14, MTMR11, C1QB, TXNRD1, NHSL3, REN, FBN3, PRR5-ARHGAP8, MAMDC4, HMCN2, ENOX1, H2AC18, FHAD1, GLP2R, MT1E, XK, RAD54L, PCK1, FER1L6, CAPN9, PDGFA, RIMKLA, UGT2A1, ZNF730, CCR8, MT-ND3, FASN, HELLS, SLC26A3, CLCN1, ELOVL7, PRAMEF11, PHACTR3, ARNT2, DNAH3, CHEK1, TACC3, LOC105375434, H2BC13, B3GNT5, H2AC14, MT1H, IL1RAP, COLEC10, FITM1, MYEF2, GLUD2, NTRK3, CCDC87, C1QTNF1, RHPN1, CYP2B6, POTEE, CPAMD8, CLGN, NR4A2, LAMB3, DDT, SOX9, CRYBG2, LOC728743, NEK2, DBNDD1, SLCO4A1, ATP8A2, CPLX2, SACK1D, MST1, SDC3, ACSL4, ANKRD29, PLIN1, TGM3, ATP6V0D2, SLC24A5, BEX2, ACTL10, FEN1, MAGEA1, CCNP, ZNF541, CLTCL1, PDE11A, DSC1, BTC, H2BC14, CENPE, ENPP2, BUB1B-PAK6, EYA2, CCDC112, RFX8, SEMA3G, ASS1, GPRIN1, CBS, ZFP41, PKHD1L1, TMEM256, DUSP6, BUB1, DMC1, MCM7, CFHR3, SLITRK6, ASCL1, CUX2, WFDC1, ST6GAL2, TK1, FXYD6, OIP5, TMEM52, UPK3A, PLCB1, FSTL4, ACKR5, CBR3, MACIR, COL5A2, CKAP2L, PLCH1, HAMP, F2RL3, PRRX1, PAGE4, SCX, STK39, STK32B, DSN1, ZNF724, PRRT3, MCHR1, MMP3, PCNA, NWD2, ADGRA3, PGBD1, RDH16, ZNF391, LOC102724813, EEF1A2, FOXD2, PCDH17, MYH4, KCNH1, TMEM45B, DIAPH3, ZC3H12A, ZNF208, CDKN2C, INMT, CFAP251, KDM8, ITLN2, SKAP1, H3C1, WDR62, ZNF117, DRC7, EGR3, ADRA2C, DCXR, ALDOB, SIGLEC1, GJC1, KLKB1, NDC80, PROZ, RFC3, VCAN, OAT, ENPP5, RUMY2, GZMH, H3C13, MUC15, LOC102723382, CLCNKA, CELF6, PTTG1, RFX5, GINS4, SEZ6L2, N4BP3, CR1L, MCM2, PRAMEF4, CCDC187, P2RY12, AZGP1, FBP1, STPG2, MTUS2, SCML2, STEAP3, MASP1, LILRB1, ZNF681, STMN2, COMP, C12orf56, FERMT1, RNF157, ENAH, RECQL4, KCNH7, DKK2, ST6GALNAC5, MYB, EGLN3, SIRT4, HGFAC, LIFR, PLK3, GRIK2, CDH6, DGAT2, IDO1, KIF4A, FAM186A, IGSF1, ITGA2, EBF1, SACK1H, MAGEB17, EFCAB12, LRRTM3, BMPER, LRG1, MIOX, NCAPH, LPL, BATF3, SFTPD, C1QC, SLC25A47, NUSAP1, ALKBH7, PDZRN4, MMP11, DSPP, ADAMTS14, IGF2BP3, MCM4, NUPR1, PTGER2, ZNF728, H3C2, GPM6A, CSF3R, FGF19, CRB1, LAPTM4B, UHRF1, TBX20, ZNF99, IRX3, BCL9, LIME1, HMGA1, KLHL23, RUMY4, BAIAP2L2, SERTAD4, ZNF676, SLC6A8, CDS1, CCDC170, KIF26B, IGFBPL1, H4C1, FAM180A, BIRC5, ETS2, ZNF572, SLPI, FAM111B, WDR74, WNK4, DNAH11, KCNJ4, DBH, IL33, ZKSCAN3, CHST7, IGF2BP1, SLC26A6, MEGF10, CFAP221, EFHD1, MAGED4, LAMC1, MAEL, FHL1, COL11A2, DYNLT4, JCAD, THBS4, PLPP2, KAZALD1, FNDC4, ASB15, EDARADD, IGFALS, DDX53, ORC1, FAP, FGG, MAT1A, ASPDH, C1R, RAMP3, VWF, JUNB, RAD51, CDC45, ORC6, GSDMC, HMGCS2, LEF1, BRCA2, KPNA2, KIF2C, CYP4A11, CLTRN, CD4, NDRG2, CILK1, TYMS, DCHS1, MKI67, INAVA, CYP2C19, RAB3B, MCL1, EPCAM, PCSK9, CDT1, CDC6, TMEM74, SLC9C1, UROC1, NAA11, TRIM59, RHBG, FBXO27, POLQ, MALL, B4GALNT1, DTX1, MSL3B, CENPA, GREB1, GALNT13, MCM3, SLITRK5, ZNF221, H1-5, OSBP2, SLC9C2, CRISPLD1, SLC22A1, SMPX, CXCR1, FMO1, AADAT, PLPPR4, H1-1, TFPI2, HS3ST3A1, IGDCC4, DLGAP5, PI15, COL11A1, NPR1, TLCD5, KCNN3, DDX11, LYZ, NUF2, RAG1, LYPD6, KCNMA1, RASEF, CFD, NOS2, SMC1B, SYT9, CXCL12, ARFGEF3, TRPC6, TTC9, ARHGEF37, BRME1, TEDC2, KIF20A, AURKB, OGDHL, COL1A2, SOX4, SULT4A1, FBXW10, VASH2, ANO4, ZNF239, MPEG1, SNCG, C20orf96, KCNJ10, SOCS3, FRMD5, CBLN1, RGSL1, SLC13A5, CFAP20DC, RHCG, ZNF678, DUSP5, ZNF300, LOC101927345, FGF12, NRK, CEACAM20, FCN3, SPINK1, GSTT2, CD163, DTYMK, VSIG4, BTNL8, GNG4, RASGEF1A, FABP2, ZNF257, CLDN18, PON1, MEP1A, FOXN4, CEP131, KCNK17, ABCC4, PLK4, ADAMDEC1, PRR19, FTCD, TM4SF20, H2AC17, DPT, LILRA1, ZNF607, TMEM253, CYP2C8, IL6, IGSF3, MMP19, RASGRF2, DNASE1L3, P2RY13, SLC12A1, CCNB2, CDCA7, SSUH2, SERPINE2, PRC1, PCDHB8, EZH2, XRCC2, SGO2, DEFB131B, ABCC9, PCLAF, PTGS2, ADGRG7, PYGB, CCDC34, MNS1, SPOCK1, NECTIN1, ADH1C, CLUL1, CLIC5, CHRM4, ZFP62, IL1RN, CCDC192, TP73, MEPE, TMEM72, COL25A1, CRHR2, HUNK, CNR1, KIF18A, THEM5, FOSB, LZTS1, ZNF793, CYP1A2, GAL3ST4, NRCAM, CKAP2, ADGRB3, TPX2, TMEM132E, GFRA1, OR52N4, NRXN3, TMIGD3, KIF1A, UBALD1, HGF, AKR1B15, PCLO, TP53I3, TEDDM1, HOXA3, ARHGAP11B, RASGRF1, LRRC31, KCNMB3, H2BC15, TMEFF2, GNMT, ESPL1, GTSE1, SPMIP4, HLA-G, CD200R1L, ECM1, CTSV, GINS2, ANLN, KRT222, HASPIN, PAQR4, VSIG1, KNSTRN, EHF, F2, SPART, HAND2, FABP4, CRIPTO, ADH1B, RPS29, CCNF, WDR76, FOLH1, TNFRSF19, KIAA1549, GRIA4, UBE2C, SMPDL3B, ENTPD2, NCAPG, H2BC18, IL31RA, SIGLEC7, ZNF492, FGFR1, SKA3, C14orf180, TGFB2, CTNNA2, HAO2, NPY1R, NEDD4L, TOP2A, IQGAP3, PTPRN2, PDCD1LG2, PLAC8, ADH4, SIX1, ANXA13, SLC22A15, KIF15, ZG16, CYP17A1, MARCO, IER2, GABBR2, CD5L, LAMA3, H3C4, RAD54B, KCNE1, INTS8, CTNNA3, MINAR1, DHODH, CALHM6, SPDYE4, AXL, LOXHD1, LARGE2, BICDL1, NEB, CCDC80, WNK2, B4GALNT2, TMEM220, GPRC5D, CSRNP1, SPEF2, CAP2, TCIM, NR0B2, F9, NEIL3, MAGED4B, COL6A6, ATOH8, LPA, EPHA2, CFI, DEPP1, E2F7, CPE, LRRC25, GSTA4, RGS5, CIP2A, PDE2A, CORIN, GVQW3, SEMA5B, CDC37L1, APCS, CREB3L1, TSPAN8, FZD6, LY6E, MAP2K3, UGT2A3, H2BC11, HLTF, A1BG, DKK1, PRKAA2, LDHD, TIMD4, FBXO43, PRR22, TAS2R10, CCNA2, UBD, BEND4, DNA2, EID3, ADGRE3, TRIM31, PTN, SLC15A5, POU5F1, GCHFR, PRIM2, GABRE, ENTREP3, H2BC7, CELSR3, COL4A1, NCF1, MT1F, BCAS1, ACAA1, CCL14, MIP, PPM1K, SGIP1, TRNP1, ZNF320, ETFDH, IRF2BPL, PDZK1IP1, SPATA6L, FCGRT, CPAP, ASPG, CRHBP, RAB9B, SLC17A8, CD82, H2AC12, SLITRK4, VIPR1, RMI2, ZNF714, CELSR2, ADH6, MND1, HTR1D, THRSP, FRRS1L, FPR1, SFN, PYCR1, C1QA, UGT2A2, KIFC1, FOXO1, ZNF883, IMMP2L, MYRFL, PGC, CHEK2, LRP4, ONECUT1, SFRP4, CA2, SGMS2, KRT23, TMEM82, H2BC10, BRCA1, RASGEF1B, SIX4, FPR2, RHOXF2, ATAD2, C6, AFM, DLG5, G0S2, CRACDL, SCN4A, SRPX, SHC3, MAFF, FAT1, SLC7A8, COL5A1, ZNF382, ACSM5, P4HA3, TRAM2, FOXP3, EPHB1, C17orf107, CHIT1, THY1, CDKN3, DACH1, ACSL6, TONSL, DLGAP2, SIGLEC15, H2AC4, ITGB3BP, CLSPN, RGS17, SIGLEC5, UNC13A, ZSWIM5, SULF1, RNF125, ATP1B2, RTL9, PPP1R1A, TCEAL7, TDRKH, DCX, CYP27C1, CTHRC1, EPS8L3, RCL1, HOXA10, SYTL5, DSCC1, NCAM1, MPZ, MRO, SSC4D, SLC5A11, BTBD19, TCF21, FAM124B, LHX2, FIGNL1, RFX2, CFAP144, TEX9, EPHX2, CIB2, HYDIN, NEU4, CTNND2, XAGE1A, HOXD4, AQP8, ANXA10, H2AC19, ZNF675, GAD1, IGF2BP2, GATM, DHRS1, COX7B2, DCAF4L1, CDH23, PEG10, MAPK12, CNDP1, ANKRD45, MECOM, NT5M, IL17D, DSCAM, SLC1A7, MDGA1, MCM6, H2BC17, C17orf78, IGFBP2, PNMA8B, PLGLB2, JDP2, PIM1, ECT2, FAM135B, SLC47A2, MFAP3L, C9orf152, SGCA, ZNF544, MT1X, NELL2, DCDC2, ACSM1, CDC20, CSF1R, BBOX1, APLN, FAM227A, E2F8, PLIN4, TICRR, LAMA4, KCNMB2, EPN3, CYP4A22, FRMPD1, RHEX, PACSIN3, PTH1R, CCDC102B, ITGA6, USH2A, ZNF727, ZBED8, PRTFDC1, MOGAT2, AXIN2, CLEC12A, ADORA1, ALDH1L2, GOLGA6A, GLTPD2, NPM2, ZSCAN31, ATP8B1, H4C9, FANCD2, AKR1C3, APOH, CELF5, CKS2, USP43, DNAJC6, G6PD, ASIC1, GALNT14, GLOD5, JUN, LRAT, CYP3A4, KIF18B, FNDC1, HPR, CDH11, DNAH12, DRC11, GDF2, NPAS2, LMO3, MS4A6A, MTHFD2L, TSPEAR, OXTR, APOA5, GRPR, BASP1, MAPK8IP2, SYN3, BLM, HECW1, SLC26A2, VEGFD, SERPINE1, CCL4L2, STXBP5L, CYP3A7-CYP3A51P, FAM9B, TLR4, ADGRE1, TMEM200C, FANCB, ITGB6, LMNB1, MCM10, NKG7, PPFIA4, GMNN, AGTR1, FAM151A, HMGCLL1, ALPK3, PDX1, FGA, FHDC1, CENPH, AFAP1, PGAP4, FCAR, SEMA7A, LIN9, RDH5, TRAIP, CLEC3B, AVPR1A, CSPG5, CFAP53, TUFT1, KLF4, MTBP, C12orf75, HOGA1, SCUBE1, ITIH1, IL1B, TH, CDH13, KIAA1755, AKR1B10, TMEM169, KNL1, FCGR3B, PHLDA1, SLC4A10, ANO2, ENAM, KCNQ3, KCNN2, CXCL8, CNTNAP4, IZUMO1, MSH5, SPMIP6, GXYLT2, CD81, CDK1, MATN3, PCDHB9, MASP2, FANCD2OS, ESM1, ETV4, PCDHB11, MCF2L2, AP1S3, NECAB3, ZIC2, SLC7A14, MSI1, FZD3, CFAP43, AQP3, CYP4F2, CHAC1, DACT3, CCBE1, EYS, LOC112268458, SLCO2A1, MROH2B, DEFA3, STIL, CEBPD, PLAAT3, TREM1, POLE2, RXFP1, RAB3A, SPATS2, MLLT11, COXFA4L3, PRR5, AFF2, SOWAHA, FSIP1, NGFR, MYO10, CEMIP, STAMBPL1, CROCC2, PRIM1, OLFML2A, RADX, ADAMTS6, PLPP3, HMMR, ADRA1B, BDKRB2, RND3, ZNF726, RNF17, HOXA5, MELK, DIO2, COL4A5, BICD1, RTKN2, FGB, IFI27, DTNA, P3H4, ACSM3, SPINK5, COX4I2, H3C15, MYO1A, GPC3, KNTC1, FEZ1, FOS, SLC25A52, CXCL9, SEPTIN5, LENEP, IMPG2, COL8A1, ADM2, COLEC12, ANKRD65, CDC7, CENPM, SRXN1, CCDC15, CAT, PKDREJ, APOC3, SLC22A11, ZNF737, RNF152, RIPK4, CYP26A1, PCDHB2, SLC45A1, TMEM26, ERICH2, CACNA1H, CXCL14, ACOX2, ADAM23, B3GNT3, CDH19, GC, GNE, MGAM2, CENPI, ORM2, CIDEB, RPS28, ARL4D, CRISPLD2, GCGR, LILRB5, CAPG, DEFA1, CNTN1, BRIP1, CLVS2, NOTCH3, PSRC1, SOBP, GAP43, LTBP2, CST7, ERV3-1-ZNF117, ELOVL2, WIPF3, GUCY2C, ITPKA, DMP1, MAP2, INSC, NKAIN2, BDKRB1, GBA3, XAGE1B, SLC26A7, PIF1, DNAH14, MAPT, DUSP2, TMC7, LOC107984449, CLEC9A, LIN28B, NEURL3, FBXW10B, TUBG1, FGF13, GORAB, BNIPL, TMIE, GDPD1, ERLIN1, FAAP24, GSTZ1, LOC105374298, IGFBP3, PNMA3, PRAMEF33, HPX, SLC22A10, MYOM2, TARBP1, MMRN1, IYD, NSD2, NR4A1
Column: DataSheet2.xlsx-Supplementary-S1-GSE114564_Gene_symbol

Genes (243): VIPR1, GSTA4, ETFDH, SLC10A1, PLCB1, NAAA, TPX2, ADH6, MEP1A, PHLDA1, CYP4A11, CD14, CENPA, CYP26A1, NR4A1, NPY1R, P4HA2, PCK1, ZFP36, SPAG5, CYP1A1, VSIG4, HJURP, ABCC4, ROBO1, ECT2, HMGA1, DKK1, FEN1, RFX5, FOSB, PON1, PLVAP, RDH16, ANXA10, SQLE, DTYMK, BUB1B, SKAP1, FTCD, CYP4F2, FCN3, SIGIRR, AOX1, OGDHL, CRHBP, SARDH, ACSM5, G6PD, MKI67, NAT2, MT1M, MS4A6A, AKR7A3, FCN2, CXCL12, FOS, LAMC1, CPN1, GABRE, CLEC4M, APOF, GADD45B, PTH1R, CD163, CD5L, NCAPG, CDA, LY6E, AURKA, DUSP6, ACSM3, COCH, LCN2, ASPA, C1QTNF1, GCKR, NEK2, SRPX, IL1RAP, GPD1, EGR1, ACADS, STAB1, LCAT, RND3, MT1X, TTK, SLC27A5, KCNN2, TUBG1, CAPG, NUSAP1, KNTC1, PRC1, ESR1, ACADSB, TRIP13, PSPH, DNAJC12, SLC22A1, CPEB3, GLYAT, HPGD, NECAB3, GCGR, C9, ENAH, MCM4, PCOLCE, AFM, STEAP3, IGSF3, GPC3, SLC6A8, PLXNC1, SMC4, CDKN2C, COLEC11, KLKB1, RDH5, ATAD2, LYVE1, CYP39A1, RFC4, MDK, ID1, BCHE, PHGDH, CYP3A4, ITGB3BP, CYP1A2, RGS5, PLAC8, PBK, CLGN, MYO10, CLEC1B, CCNE2, EZH2, GNMT, TAT, RFC3, PLIN1, NQO1, SOCS2, STK39, ADH1A, F9, MMP12, DNASE1L3, CYP2C8, PODXL, TP53I3, LPA, MFAP3L, FOXO1, IGFALS, TXNRD1, IGF2BP3, MELK, SPP2, PEMT, RACGAP1, MSH2, CYP2C9, BBOX1, MASP2, MT1F, F11, PAMR1, MCM6, PBLD, CETP, FBP1, HGFAC, OAT, DPT, CDC37L1, LHX2, HAO2, ALB, VNN1, DLGAP5, AFP, SERPINE1, CYP2C19, CAP2, KLHL23, TACC3, CYP2E1, SPINK1, ZGPAT, STAB2, AKR1D1, CRISPLD2, OLFML3, RCL1, CKAP2, CYFIP2, SRD5A2, GHR, SLC6A13, ECM1, ALDH8A1, C6, HGF, MAN1C1, NNMT, ZWINT, ADRA1A, ACSL4, ACAA1, TMEM106C, GCH1, REG3A, RCAN1, CDKN3, CXCL14, DHODH, CA2, CXCL2, GPM6A, AKR1B10, TARBP1, MCM3, MT1G, CD4, ITGA6, HAMP, GYS2, TBXA2R, PROZ, COMT, MARCO, CDHR2, GMNN, GSTZ1, GCDH, ADCY1, ITIH4, RRM2, GBA3
Column: DataSheet2.xlsx-Supplementary-S2-Common_Genes_symbol

Paper: PMC12104089 (part 2 of 2)
